Paper: PMC10612361
Gene lists read by software from the paper's tables and supplementary files (Rummagene). Names were converted to human gene symbols, whatever the organism studied; row order is not kept.

Column: 13148_2023_1564_MOESM1_ESM.docx-3-Gene_Symbol
Caption: regimens' effects on health outcomes, particularly in optimizing radiation treatment for patients with cancer [4**1**]  Additional file 1. Figure S1: Minus-Average plots illustrating the number of differentially methylated regions (DMRs) identified using various filters for statistical significance in α-irradiated fibroblasts. A DMRs detected in fibroblasts irradiated to single-fraction doses of α-particles. B DMRs detected in fibroblasts irradiated to multi-fraction doses of α-particles. Red, green, and gold dots indicate enriched regions with adjusted p value < 0.05, adjusted p value < 0.1, and raw p value <0.05, respectively. P values were adjusted for multiple testing using the false discovery rate method. Table S1: Parameters of the single-fraction α-irradiation using americium-241 sources in lung fibroblast cells. Table S2: Parameters of the 14-day multi-fraction α-irradiation equally delivered every 24 hours using americium-241 sources in lung fibroblast cells. Table S3: Number of differentially methylated regions (DMRs) in α-irradiated fibroblasts. The dose was delivered either as a singlefraction or equally distributed in 14 fractions (multi-fraction) with one fraction per day every 24 hours. The DMRs were generated using the MEDIPS package. The adjusted p values were computed using the false discovery rate (FDR) method. Table S4: Genes harboring the aging-associated differentially methylated regions (DMRs) in the α-irradiated lung fibroblasts. The total dose was delivered either as a single-fraction (SF) or 14-d multi-fraction (MF) every 24 hours. These events are based on the epigenetic chronological DNAm clock from Horvath [33] and the biological DNAm clock from Levine, et al. [34]. HypoDMRs, hypomethylated DMRs; hyperDMRs, hypermethylated DMRs; chr, chromosome. Table S5: The list of all differentially methylated regions (DMRs) located within the promoter site of the genome and their associated genes identified in the lung fibroblasts irradiated to single-fraction (SF) doses of α-particles. HypoDMRs, hypomethylated DMRs; HyperDMRs, hypermethylated DMRs; chr, chromosome. Table S6: The list of all differentially methylated regions (DMRs) located within the promoter site of the genome and their associated genes identified in the lung fibroblasts irradiated to multi-fraction (MF) doses of α-particles. Each fraction was equally delivered every 24 hours for 14 days. HypoDMRs, hypomethylated DMRs; HyperDMRs, hypermethylated DMRs; chr, chromosome
Genes (141): NR2F2, TNC, CTSF, MGMT, CCNH, LCN1, ELAC2, SLC25A37, ABCA3, SLC39A3, DST, ADAMTSL5, CHRNA10, CLCN2, NTSR2, PRR7, ZFP37, LHB, TRPV4, UBE2T, INF2, CILP2, TLR9, MMP17, SIK1, MN1, MAP2K3, FZD9, HR, BANF2, PDCD6IP, PLK1, DOLPP1, STX10, B4GAT1, BCAM, ST3GAL4, ARHGAP33, USE1, TFAP2E, PIWIL1, ZFPM1, ALOX5, CYFIP1, CAMK2A, CACFD1, MTRES1, PGBD5, RXRA, RBPJL, RHBDD1, ESRP1, ALDH4A1, KLHL24, WFS1, BRF1, LAMA3, DAB2IP, FBXO6, HAGH, PVR, PUM3, FGF18, PITX3, ASIC2, ALPP, NDUFB7, KCNMB3, NSUN5, LDHD, TJP1, GALR1, EDARADD, HDAC4, MZB1, MYO1C, NINL, TXNDC15, CHST2, ANPEP, CAMKK1, INSR, CDH9, DIRAS3, SFMBT1, DCHS1, PLEKHG5, NOL4L, SLC25A34, RUNX2, TALDO1, ASPH, HCRTR1, MAGEL2, TBATA, NFIX, BSG, PEMT, CASKIN2, PRPF8, ZNF511, RBM4, GPR68, ST3GAL1, TLE2, NEUROD6, RIN2, PDE4C, RCOR1, ALDH3B1, HSD3B7, CHAF1B, TNFRSF25, JPH3, CSNK1E, EPM2A, FES, GLI2, KLF2, TGM4, ACTL8, SMO, MYBPC3, SLC66A2, GRM2, ARHGEF18, FZR1, TRIM35, AKNA, HSPG2, ATG10, TRIP10, NPDC1, LHCGR, BRINP3, GRK4, CENPF, USP10, LTBP3, NSG1, MCF2L

Column: 13148_2023_1564_MOESM1_ESM.docx-5-Gene_Symbol
Genes (81): WDR43, SCN4A, RAB11FIP4, SLC22A2, SCRN2, MIOX, FAM184B, RAMP1, FES, PKP3, ERFE, CAMK2A, BCR, SACK1C, GPSM1, MEIKIN, NPIPA8, SPMAP2, GPR101, TUBGCP2, DBNDD2, PTGDS, TNXB, IGBP1, ZCCHC13, INPP5F, SLC22A3, PFKP, ADAM2, RFNG, SUPT20HL1, BRMS1L, PLEC, BRDT, DAZL, MAGEA2, MAPK1IP1L, CLEC18A, LPCAT1, CXorf49B, GABARAPL1, CTAGE1, PRPS2, YJEFN3, MAGEA12, EXOC3, CATSPERQ, DDX4, AQP2, SYNJ2, MAGEA2B, CLBA1, CCDC42, TRPV4, ZDHHC16, LVRN, DND1, H2AB2, EIF2B1, GPRIN2, ZNF331, ABR, F2R, LAMP1, PRR12, DPP7, PDLIM2, NFYC, IKBKG, PRR20E, MBD1, CRYAB, RHOT2, MTERF3, SMIM5, MEA1, ADPRS, DIRAS3, DDX55, PLCH2, SEPTIN9
